Source: Rummagene, which extracts columns of genes from supplementary tables. Genes are given as human symbols even where the study used another organism, and not in the table's order.

Genes (20): ALKBH5, FMR1, FTO, HNRNPA2B1, HNRNPC, IGFBP2, IGFBP3, LRPPRC, METTL14, METTL16, METTL3, RBM15B, RBMX, VIRMA, WTAP, YTHDC1, YTHDC2, YTHDF1, YTHDF3, ZC3H13
Column: IANN_A_2192049_SM9212.docx-2-m6A
Caption: Supplemental Material  Click here for additional data file

Paper: PMC10054316
